Paper: PMC10900254
Source: Rummagene, which extracts columns of genes from supplementary tables. Genes are given as human symbols even where the study used another organism, and not in the table's order.

Column: mmc1.docx-0-Nearby_gene
Genes (38): HLA-DRA HLA-DPB1 RGS1 INAVA PTPRK ZNF184 ZFP36L1 ELMO1 ZMIZ1 HLA-DMB LPP STAT4 CD28 PTPN2 UBASH3A IRF4 MMEL1 ARHGAP31 CSK TBC1D22B CCR3 CIITA SFTA2 TNXB HLA-DOA PUS10 POU2AF3 TAGAP LTA SH2B3 YDJC HLA-B TKT MUC22 SLC9A4 TRIM26 PSMB9 ETS1
